Paper: PMC5329689
Gene lists read by software from the paper's tables and supplementary files (Rummagene). Names were converted to human gene symbols, whatever the organism studied; row order is not kept.

Column: JIR2017-5096741.nxml--Cytokines
Caption: IL-6 were significantly higher expressed in patients with RF+IgE+ than in those without RF+IgE+ (**Table 7**)  Serum cytokine levels of all SLE patients with RF+IgE+ and without RF+IgE+IL-1βIL-6IL-8IL-10IL-17IFN-γIP-10MCP-1
Genes (6): CCL2 CXCL10 IL10 IL17A IL1B IL6
